Paper: PMC13565939
Source: Rummagene, which extracts columns of genes from supplementary tables. Genes are given as human symbols even where the study used another organism, and not in the table's order.

Column: v1.xml-Table_1-Gene
Genes (10): CD36, CXCL10, CYBB, IL1B, LCN2, LTF, MMP9, MPO, S100A8, TLR4
